Paper: PMC8432216
Source: Rummagene, which extracts columns of genes from supplementary tables. Genes are given as human symbols even where the study used another organism, and not in the table's order.

Column: jcm-10-03825.nxml--Target
Caption: component [141,142,143]. The trials specifically focusing on CVDs and CVD-related complications are summarized in **Table 2**  Clinical trials registered on clinicaltrials.gov (accessed on 22 July 2021) and clinicaltrialsregister.eu focusing on treating CVDs by targeting chemokines and chemokine receptorsCCR2CCR5MaravirocSmall-molecule receptor antagonistCXCR2CXCR4CCL2CXCL12 (SDF-1)JVS-100nonviral DNA plasmid (transient CXCL12 expression)ACRX-100nonviral DNA plasmid (transient CXCL12 expression)
Genes (5): CCL2 CCR2 CCR5 CXCR2 CXCR4
